Paper: PMC7076085
Gene lists read by software from the paper's tables and supplementary files (Rummagene). Names were converted to human gene symbols, whatever the organism studied; row order is not kept.

Column: fonc-10-00253.nxml--Gene
Caption: tissues. Among these, 509 lncRNAs and 2,282 mRNAs were upregulated and 69 lncRNAs and 93**4**  The 20 most significantly differentially expressed mRNAs in Grade II, III, and IVGeneAC003006.7CARTPTPVALBAL450307.1SERTM1HIST1H1BFAM153CNPAS4HIST2H3CTOP2AFAM153AHIST1H3BNPTX2EGFRHIST1H2BOHIST1H4LPOSTNTCERG1LWIF1NRGN
Genes (48): NPTX2, TOP2A, CDCA2, LAMB3, CHST9, CENPA, POSTN, H4C14, H1-5, OR2B2, GNAT1, NEU4, IGFBP2, ADCYAP1, HAPLN1, NKAIN4, GSTM1, HS3ST2, EGFR, PCDH15, TNFRSF6B, NTS, SLC38A4, PBK, MMP10, MYBL2, H3C3, AQP1, GCNA, DLL3, H3C14, PRLHR, COL20A1, ADAMDEC1, BTBD17, F5, NDC80, BCAN, KLRC4, H3C2, H2BC17, NEK2, SMOC1, IRX2, RPE65, H2AC17, PDYN, KLRC2

Column: fonc-10-00253.nxml--Gene_ID
Genes (43): SLC38A4, MMP10, GNAT1, CENPA, TOP2A, OR2B2, KLRC2, PBK, NTS, GSTM1, BCAN, MYBL2, RPE65, ADAMDEC1, CHST9, IRX2, ADCYAP1, TNFRSF6B, NPTX2, LAMB3, IGFBP2, SMOC1, H3C14, PCDH15, F5, CDCA2, HS3ST2, NDC80, POSTN, NEK2, AQP1, DLL3, PRLHR, COL20A1, HAPLN1, PDYN, NEU4, H1-5, BTBD17, KLRC4, GCNA, NKAIN4, EGFR

Column: fonc-10-00253.nxml--Grade_II
Genes (18): TIMP1, TNFRSF6B, MMP3, LAMB3, KLRC3, NPTX2, SERTM1, PTGS2, NPAS4, SFN, F5, IRX2, CHI3L1, MMP10, KLRC2, ADCYAP1, KLRC4, PRLHR

Column: fonc-10-00253.nxml--Grade_IV
Genes (18): C8B, HOXA10, MMP10, LAMB3, EGFR, GCNA, ANGPTL8, GNAT1, BCAN, NEU4, CDK6, ADAMDEC1, DLL3, OOSP2, GSTM1, COL20A1, NPTX2, DAPL1

Column: fonc-10-00253.nxml--Unnamed_4
Genes (17): H3C14, EGFR, H2BC17, PVALB, NRGN, SERTM1, H3C2, NPAS4, FAM153A, TOP2A, TCERG1L, CARTPT, WIF1, NPTX2, H1-5, H4C13, POSTN
